Paper: PMC6965086
Gene lists read by software from the paper's tables and supplementary files (Rummagene). Names were converted to human gene symbols, whatever the organism studied; row order is not kept.

Column: 41467_2019_14125_MOESM10_ESM.csv--element
Caption: monocytes, and significantly less strongly correlated with that of dendritic cells (Supplementary Data Table **6**)  Supplementary Data 6
Genes (418): AEBP2, AFF4, AGO1, AGO2, AGO3, AGO4, AHR, ALKBH5, AR, ARID3A, ARNT, ASCL2, ATF1, ATF2, ATF3, ATF5, ATOH1, ATRX, ATXN2, BACH1, BARHL1, BARX2, BATF, BCL11A, BCL3, BCL6, BCLAF1, BCOR, BDP1, BHLHE40, BRCA1, BRD1, BRD2, BRD3, BRD4, BRF1, BRF2, CAMTA2, CAPRIN1, CASP8AP2, CBFA2T3, CBFB, CBX3, CCNT2, CDK8, CDK9, CDX2, CEBPA, CEBPB, CEBPD, CEBPG, CELF1, CHD1, CHD2, CLOCK, CPSF1, CPSF2, CPSF3, CPSF4, CPSF6, CPSF7, CREB1, CREB3L4, CREBBP, CSTF2, CSTF2T, CTBP2, CTCF, CTCFL, CTNNB1, DBP, DCP1A, DGCR8, DLX1, E2F1, E2F2, E2F3, E2F4, E2F6, E2F7, E2F8, EBF1, EGR1, EHF, EIF4A3, ELAVL1, ELF1, ELF2, ELF3, ELF4, ELF5, ELK1, ELK4, ELL2, EOMES, EP300, ERAL1, ERG, ESR1, ESR2, ESRRA, ETS1, ETS2, ETV1, ETV4, ETV5, ETV6, ETV7, EZH2, FANCD2, FBL, FEV, FIP1L1, FLI1, FMR1, FOS, FOSL1, FOSL2, FOXA1, FOXA2, FOXD2, FOXG1, FOXH1, FOXM1, FOXP1, FOXP2, FUS, FXR1, FXR2, GABPA, GATA1, GATA2, GATA3, GATA4, GATA6, GATAD1, GFI1B, GLI2, GLI3, GLIS1, GMEB1, GMEB2, GPS2, GREB1, GTF2B, GTF2F1, GTF3C2, HBP1, HDAC1, HDAC2, HDAC3, HDAC6, HDAC8, HES2, HES4, HINFP, HMGN1, HMGN3, HNF4A, HNF4G, HNRNPA1, HNRNPA2B1, HNRNPC, HNRNPF, HNRNPM, HNRNPU, HOXA1, HOXA10, HOXA13, HOXA2, HOXA7, HOXC6, HSF1, IGF1R, IGF2BP1, IGF2BP2, IGF2BP3, IKZF1, IKZF5, INO80, IRF1, IRF2, IRF3, IRF4, IRF5, IRF8, IRF9, IRX3, JUN, JUNB, JUND, KAT2B, KAT5, KAT8, KDM5A, KDM5B, KLF3, KLF4, KLF5, KMT2D, LHX2, LIN28A, LIN28B, LMO2, LYL1, MAFF, MAFK, MAX, MAZ, MBD4, MECOM, MED1, MED12, MEF2A, MEF2C, MEIS1, MNT, MOV10, MSX1, MTA3, MXI1, MYB, MYBL2, MYC, MZF1, NANOG, NCBP3, NCOA1, NCOR1, NCOR2, NELFA, NELFB, NELFCD, NELFE, NEUROG3, NFAT5, NFATC1, NFATC2, NFATC3, NFATC4, NFE2, NFE2L2, NFIC, NFIL3, NFKB1, NFKB2, NFYA, NFYB, NFYC, NIPBL, NKX2-1, NKX2-2, NKX3-1, NOP56, NOP58, NOTCH1, NPAT, NR2C2, NR2F1, NR2F2, NR3C1, NRF1, NUDT21, ONECUT1, ORC1, PABPC1, PAX5, PBX1, PBX3, PGR, PHF8, PML, POLD3, POLR2A, POLR3A, POLR3G, POU2F2, POU5F1, PPARG, PPARGC1A, PRAME, PRDM1, PRDM14, PTBP1, PUM2, QKI, RAC3, RAD21, RARG, RB1, RBBP5, RBCK1, RBM20, RBPJ, RCOR1, RELA, RELB, REST, RFX1, RFX2, RFX5, RNF2, RTCB, RUNX1, RUNX1T1, RUNX2, RUNX3, RXRA, SAP30, SETDB1, SF3B1, SFMBT1, SIN3A, SIRT6, SIX5, SLBP, SMAD1, SMAD2, SMAD3, SMAD4, SMARCA4, SMARCB1, SMARCC1, SMARCC2, SMC1A, SMC3, SMC4, SNAPC1, SNAPC4, SNAPC5, SOX2, SOX4, SP1, SP2, SP3, SP4, SPI1, SPIB, SRCAP, SREBF1, SRF, SRSF1, SRSF2, STAG1, STAT1, STAT2, STAT3, STAT4, STAT5A, STAT5B, STAT6, SUPT20H, SUPT5H, SUZ12, TAF1, TAF2, TAF3, TAF7, TAL1, TARDBP, TAT, TBL1XR1, TBP, TBX21, TBX3, TCF12, TCF3, TCF4, TCF7L2, TEAD2, TEAD4, TERF1, TERF2, TFAP2A, TFAP2C, TFAP4, TFDP1, THAP1, TIA1, TIAL1, TLE3, TNRC6A, TNRC6B, TNRC6C, TP53, TP63, TP73, TRIM24, TRIM28, U2AF1, UBTF, UPF1, USF1, USF2, VDR, VEZF1, WRNIP1, WTAP, YTHDF2, YY1, ZBED4, ZBTB33, ZBTB7A, ZBTB7B, ZC3H7B, ZEB1, ZFHX3, ZKSCAN1, ZNF143, ZNF217, ZNF236, ZNF250, ZNF263, ZNF274, ZNF407, ZNF706, ZNF76, ZZZ3

Column: 41467_2019_14125_MOESM7_ESM.csv--Cluster_1
Caption: cell motility and cytoskeleton re-organisation and MT-CO2, MT-CYB that encode mitochondrial enzymes (Supplementary Fig. **3**)  Supplementary Data 3
Genes (98): AIMP1, ARGLU1, ARPC1B, ATOX1, BPTF, BRD10, CBX6, CCDC50, CCT8, CD83, CERT1, CFLAR, CHCHD7, CLPTM1, CMIP, CNNM2, COX17, COX5B, COX6A1, COX6C, CRIP1, CTNNA1, DAPP1, DPYSL2, DUSP4, DYNC1H1, EIF3J, EIF5A, FGF23, G3BP1, GLS, GOLGB1, GSTP1, GTF2A2, H4C3, HMGN1, HNRNPK, MT-ATP8, MT-ND3, MT-ND6, MYH9, MYSM1, NAMPT, NFKBIA, NMT1, NQO1, PABPC1, PDCD10, PDCL3, PDIA3, RAB13, RAC1, RACK1, RAP1B, RASSF2, RB1CC1, RBIS, RBM17, RBM25, RIF1, RPL18A, RPL24, RPL39, RPS14, RPS17, RPS2, RPS25, RPS27, RTF1, RUNX3, S100A11, S100A13, S100A6, SEC62, SELENOS, SELENOT, SERF2, SHOC2, SLIRP, SLK, SMC1A, SNRPD3, SPPL2A, STIL, STK17B, TACC1, TBCA, TMEM258, UBAP2, UBR5, UQCR11, UQCRH, VAMP8, VDAC1, VPS35, VPS36, WDR1, ZC3H13

Column: 41467_2019_14125_MOESM7_ESM.csv--Cluster_2
Caption: cell motility and cytoskeleton re-organisation and MT-CO2, MT-CYB that encode mitochondrial enzymes (Supplementary Fig. **3**)  Supplementary Data 3
Genes (97): AGFG1, ANXA1, ANXA2, APLP2, ATP1B3, ATP6V0E1, BID, BTF3, CALM1, CALM3, CCR7, CD63, CD74, CNPPD1, COPZ1, COX5A, COX6B1, CREM, CXCL8, DCAF6, DYNLRB1, EDF1, ENO1, FILIP1L, FTH1, FTL, GRB2, GTF3C6, H3-3A, HLA-DMA, HLA-DPA1, HLA-DPB1, HLA-DRB5, HNRNPDL, ITM2C, JAK1, LDHA, LSM4, LYST, MAP3K8, MARCKS, MGST3, MRPL51, MT-ATP6, MT-CO1, MT-ND1, MT-ND5, MYL12B, NACA, NARS1, NDUFS5, NIBAN1, NOP58, NOPCHAP1, PAIP2, PARK7, PEA15, PFDN5, PLEKHA5, PLGRKT, PMAIP1, PPP1R12A, PRDX1, PSMB2, PSMB6, PSMD4, PSMD7, RAB3GAP1, RAMP1, RHOC, ROMO1, RPA2, RPL13, RPL13A, RPL19, RPL3, RPLP1, RPS5, RPS7, SEM1, SPG7, SQLE, SRGN, SSB, SSBP1, SUCLG1, SWAP70, TLN1, TPI1, TPM4, TPT1, TRAF1, TTC17, TUBA1B, TYROBP, UBE2L3, YWHAQ

Column: 41467_2019_14125_MOESM7_ESM.csv--Cluster_3
Caption: cell motility and cytoskeleton re-organisation and MT-CO2, MT-CYB that encode mitochondrial enzymes (Supplementary Fig. **3**)  Supplementary Data 3
Genes (93): ACTR2, ADNP, ANXA6, AP1M1, APOOL, ARHGAP10, ARHGEF26, ARID1B, ARRB2, ATP5F1E, BMPR1B, BTN3A2, CACNA1A, CADM1, CCM2, CHMP4B, CNNM2, CNOT9, COX7C, CPEB2, DAZAP2, DSE, DUSP1, EHBP1L1, EIF3A, FGF23, FOS, FOSB, FOXP1, FSCN1, GPM6A, GRAMD1A, HEPACAM, HMG20B, HNRNPA2B1, HSPA4, IER5, KAT7, KCNJ2, KCNJ3, KLF13, LYN, MARCHF6, MAST4, MOB1A, MTA2, MVD, MYO10, MYO5A, NCALD, NCCRP1, NECAP2, NEDD4L, NEUROD1, NEUROD2, NMD3, OSBPL8, PAQR8, PDLIM5, PEA15, PPIG, PRRG3, PSIP1, PTBP1, PTMA, RAB12, RAPGEF1, RASSF4, RDH11, RILPL2, RO60, ROCK1, RPL27, RPS10, RPS8, SCAF11, SH3GLB1, SLC25A37, SLITRK5, SMARCA4, SP100, TAGLN2, TKT, TRIP10, TUBA1B, UPF3B, ZBTB20, ZFP36L1, ZNF121, ZNF268, ZNF302, ZNF638, ZNG1E

Column: 41467_2019_14125_MOESM7_ESM.csv--Cluster_4
Caption: cell motility and cytoskeleton re-organisation and MT-CO2, MT-CYB that encode mitochondrial enzymes (Supplementary Fig. **3**)  Supplementary Data 3
Genes (98): AKAP9, ALOX5AP, AREG, ARIH2, BATF, BPTF, CALD1, CD2, CD3D, CD44, CD52, CD96, CD99, CFAP251, CSDE1, CSNK1A1, CTSD, DCT, EEF1D, EGR1, EID1, EIF1, FOS, FOSB, GMFG, GNLY, HAX1, HMGB1, HNRNPH1, IER2, IFITM1, IFITM3, IL32, IL7R, IQGAP1, ITGB1, JAK1, JAML, JUN, KLF9, LGALS3, LMNA, LRRC75A, MBP, MLANA, MT-ND5, MT-ND6, NCOR2, NUCLEOLIN, OCIAD2, PHLDA1, PPP1R15A, PTPRC, RAP1GDS1, RBM39, RCBTB2, RGCC, RPL10A, RPL11, RPL12, RPL13, RPL28, RPL30, RPL31, RPL32, RPL34, RPS2, RPS21, RPS25, RPS27, RPS28, RPS29, RPS4X, RPS6, RPS9, RSL24D1, RSRC2, S100A4, SARAF, SCAF11, SH3BGRL3, SLFN5, SRSF5, STK17A, SYNE2, SYPL1, TAF7, TERF2IP, TLN1, TMA7, TMEM123, TMX4, TPT1, TSC22D3, TYRP1, UBE2D3, YWHAB, ZFP36

Column: 41467_2019_14125_MOESM7_ESM.csv--Cluster_5
Caption: cell motility and cytoskeleton re-organisation and MT-CO2, MT-CYB that encode mitochondrial enzymes (Supplementary Fig. **3**)  Supplementary Data 3
Genes (99): AASDHPPT, AKAP1, ANGEL2, AP3B1, ATG3, ATP5PF, ATXN1, BCAP29, BCCIP, BCL2L12, BIN1, BMPR2, CD86, CFAP97, CHLSN, CLASP1, CMC2, COMMD2, CPAP, CRAMP1, CSNK1A1, CSTB, CWC25, DCUN1D5, DDA1, DDX21, DYNC1LI2, ELOB, ETF1, FADD, FAM222B, GALK1, GGNBP2, GID8, HMGN3, HMGXB4, HSD17B10, IFT27, ILF2, ILF3, INIP, KDM5A, KRAS, KTN1, LEO1, LUC7L2, MAPK6, METTL23, MOB1B, NBR1, NOSIP, PACS2, PGD, PHACTR2, PHB1, PHF1, PIN1, PRDX5, PRKCB, PSMB1, PWP1, RALBP1, RCC1L, REEP3, RIT1, RNASEH2C, RPF1, S100A4, SEL1L3, SENP6, SF3A3, SH3BGRL, SLC25A5, SMC4, SMC5, SOCS6, SPOP, STK38L, STX5, TAB2, TEDC1, THUMPD3, TMEM123, TMEM14B, TMEM50A, TOMM20, TRAF6, TRAPPC3, U2SURP, UBP1, UBXN7, UTP11, VRK1, WDR36, WDR43, WHR1, XPC, YARS2, ZNF706

Column: 41467_2019_14125_MOESM14_ESM.xlsx-Figure_2d-Unnamed_1
Genes (12): BATF3, CAV1, CD1E, CD40, CD82, CD83, CD84, CLU, ERAP2, IRF1, PSMB10, PSME2

Column: 41467_2019_14125_MOESM14_ESM.xlsx-Figure_2e-Unnamed_1
Genes (10): CD40, CD83, ERAP2, IL15, PSME2, SQSTM1, TRIM21, TRIM22, UBC, UBE2S

Column: 41467_2019_14125_MOESM14_ESM.xlsx-Figure_5c-Unnamed_2
Genes (9): BATF3, IRF1, IRF4, IRF8, JUN, JUNB, JUND, SPI1, SPIB

Column: 41467_2019_14125_MOESM14_ESM.xlsx-Sup_Fig_2b-Unnamed_2
Genes (53): ANAPC11, ELOB, ELOC, LRRC41, PSMA1, PSMA2, PSMA3, PSMA4, PSMA5, PSMA6, PSMA7, PSMB1, PSMB10, PSMB2, PSMB3, PSMB4, PSMB5, PSMB6, PSMB7, PSMB8, PSMB9, PSMC1, PSMC2, PSMC3, PSMC4, PSMC5, PSMC6, PSMD1, PSMD10, PSMD11, PSMD12, PSMD13, PSMD14, PSMD2, PSMD3, PSMD4, PSMD5, PSMD6, PSMD7, PSMD8, PSMD9, PSME1, PSME2, PSME4, PSMF1, RBX1, RPS27A, SAE1, UBA1, UBA3, UBA52, UBE2G1, UBE2G2

Column: 41467_2019_14125_MOESM14_ESM.xlsx-Sup_Fig_2f-Unnamed_3
Genes (95): ABCB1, ABCB4, ABCB5, ABCB9, ACE, AP3B1, AP3D1, AZGP1, B2M, BCAP31, CALR, CANX, CD1A, CD1B, CD1C, CD1D, CD1E, CD207, CD36, CYBA, CYBB, ERAP1, ERAP2, FCER1G, FCGR1A, HFE, HLA-A, HLA-B, HLA-C, HLA-E, HLA-F, HLA-G, IFI30, ITGAV, ITGB5, LNPEP, MR1, NCF1, NCF2, NCF4, PDIA3, PSMA1, PSMA2, PSMA3, PSMA4, PSMA5, PSMA6, PSMA7, PSMA8, PSMB1, PSMB10, PSMB2, PSMB3, PSMB4, PSMB5, PSMB6, PSMB7, PSMB8, PSMB9, PSMC1, PSMC2, PSMC3, PSMC4, PSMC5, PSMC6, PSMD1, PSMD10, PSMD11, PSMD12, PSMD13, PSMD14, PSMD2, PSMD3, PSMD4, PSMD5, PSMD6, PSMD7, PSMD8, PSMD9, PSME1, PSME2, PSME3, PSME4, PSMF1, SAR1B, SEC13, SEC23A, SEC24A, SEC24B, SEC24C, SEC24D, SEC31A, TAP1, TAP2, TAPBP
